Source: Rummagene, which extracts columns of genes from supplementary tables. Genes are given as human symbols even where the study used another organism, and not in the table's order.

Genes (7): ACTC1, ACTN2, MYBPC3, MYH7, MYL2, TNNT2, TTN
Column: v1.xml-TABLE_3-Gene

Paper: PMC5899034
